Gene lists read by software from the paper's tables and supplementary files (Rummagene). Names were converted to human gene symbols, whatever the organism studied; row order is not kept.

Genes (6): ARG1 C1QBP CD86 FABP4 GAPDH MRC1
Column: BTM2-9-e10654-s001.docx-1-Genes_Human

Paper: PMC11561849
